Paper: PMC12020890
Gene lists read by software from the paper's tables and supplementary files (Rummagene). Names were converted to human gene symbols, whatever the organism studied; row order is not kept.

Column: main.nxml-Table_6-Source
Genes (10): ACLY, ALDOA, BACE1, CD55, CD59, CEACAM5, CEACAM6, GPC1, NT5E, PLAUR

Column: main.nxml-Table_7-Gene_symbol
Genes (17): AGO1, AGO2, ALDOA, APP, ENO1, ENO2, GAPDH, GPC1, GPI, HK1, HK2, HNRNPA2B1, LDHA, LDHB, MET, PKM, TPI1
